Paper: PMC11747517
Gene lists read by software from the paper's tables and supplementary files (Rummagene). Names were converted to human gene symbols, whatever the organism studied; row order is not kept.

Column: fgene-15-1518471.nxml-TABLE_2-Genes
Genes (8): SMAD7 NME1 TUBB2A IGFBP5 CCNB1 DLK1 LHCGR WT1

Column: fgene-15-1518471.nxml-TABLE_3-Name
Genes (8): NFIC E2F1 NFYA TFAP2A EGR1 TP53 NRF1 E2F6
